Paper: PMC13739724 (part 2 of 2)
Source: Rummagene, which extracts columns of genes from supplementary tables. Genes are given as human symbols even where the study used another organism, and not in the table's order.

Column: 41598_2026_65222_MOESM6_ESM.xlsx-TargetScan-TargetS_Rat; 41598_2026_65222_MOESM6_ESM.xlsx-Merge-TargetS_Rat_MiRBASe_Rat
Genes (2136): STKLD1, CAPRIN1, MOB3C, ADAT3, GPD1, FMNL2, ACADL, SLC25A44, INTS15, CACNA1B, TBC1D8B, IKZF4, ICOS, FAT1, ADSS1, SLC35A4, MRPL45, PDZD2, DNAJB9, SPRR1B, SOX12, ARFGEF3, TMEM80, RAB6B, MIER3, ZRANB2, VWA3A, VCAN, QKI, DNAJC8, TSPAN1, SLC13A4, GPR55, CYREN, MECR, OPCML, PCDH11Y, VWC2, COL19A1, BBC3, CACNG2, PLPP6, ARCN1, NFATC3, NF2, IGFBP5, THPO, ASCC2, LSM3, LDOC1, KIAA1549, CABP7, KLHDC7A, MYCT1, ESR2, TCF7L1, ETV6, SPTB, SLC32A1, DDX24, DARS1, PGAM5, TPT1, C10orf71, GATA6, SIPA1L1, THTPA, CAMK2N1, EGR3, PLA2G15, DHRS2, UBE2O, PPARGC1A, NPPB, KDM5C, MLLT3, PTPRZ1, GALR1, EMP1, CLPX, VPS18, PWWP2A, PPP1R12A, MMS19, TBC1D10B, RIMS4, PLCL1, FBXO42, OPA1, TTI1, MTF1, CTDSP2, SLC1A4, BCL9L, TMC5, SEPTIN8, GLB1, C1orf116, DNM3, PLXNA3, PFKFB4, NANP, SOS2, NFASC, DOCK2, AMIGO3, SEMA4F, PLA2G12A, ANKHD1-EIF4EBP3, SUPT6H, DERL3, IPO8, KCNB1, ENTPD1, CABLES2, NRXN1, DDX39B, NMT1, TEAD2, ZNF638, PPIF, GRAMD1B, JAGN1, DCDC2, EHD1, BTC, MED29, LRRC55, PNMA8A, SENP1, STARD8, AFF3, ANAPC11, PTTG1IP, GID4, UCN2, ASAH1, CACNB4, ULK1, YARS1, PITPNM3, ATP4B, RGSL1, RGP1, GLIPR2, GABRB1, IQCJ-SCHIP1, CSNK1G1, AKR1E2, ALG12, ZNF226, SLC39A14, SYNPO2L, SLAMF7, TCERG1, IL1RN, TULP4, ZNF76, CLYBL, SAXO1, DLGAP3, ITGA11, NUP85, POLR2L, FYRD1, RORB, NSD3, MMD, SOX6, HAUS5, TMED7-TICAM2, ESPNL, TIMP2, CENPS-CORT, TENT5A, CD93, KLF12, EHD2, UBE2QL1, GNAI2, MBD2, GLCCI1, SLC7A8, PAQR6, SHROOM3, DNAJC6, FAM222B, SMCO3, PNLIP, MOCS1, ERBIN, TMEM164, FOXA3, JAK1, FGF23, OGG1, TMEM65, IPO9, IBA57, NOL11, CEP20, TMEM106B, SFXN3, SFN, EBF4, SLC4A5, CHD5, SLC6A20, N4BP2L2, TMED3, OTP, FAM174B, CYP4B1, LRRC7, SCHIP1, SP9, ADCYAP1R1, GPR20, SSUH2, TRAF7, GTPBP1, CDH1, TMEM200A, PFKP, ATG13, TRIM54, ABCG1, ZFP91, MCM10, ORMDL3, BIN1, PTPRF, RGMA, CT45A1, DNMBP, TMEM42, EFNA5, IGFBP4, SLC45A4, SALL3, CCDC6, VDR, EGF, ALDH1L1, TSTD2, ESR1, AREL1, GADD45G, ERO1B, EIF1, INA, OTOR, ALOX12, PCDH1, MAGIX, ATOH8, SETD9, WDR41, FAR2, ZBTB7A, KCNJ15, TRAF6, ZNF740, FKBP14, ENO1, C11orf68, CEP120, CLSTN2, COL4A3, HYCC2, APTX, UBE4B, GANAB, STK32B, FBRS, NNAT, NF1, CLK3, NFIA, STAT1, SEMA6A, MEX3A, MREG, CAMK2A, FRS2, RXRA, CAV3, TMIE, FZD10, JAG2, NDUFA12, IQSEC3, PRKAA2, SPIRE1, NUDCD3, VWA5B1, AKAP6, DBP, KLHL18, EFS, MRE11, MARCKS, POU2F1, SMYD5, CFAP263, GABRB3, GXYLT1, NSD1, MALL, LDLRAD1, WDR88, PLEKHM3, PAPLN, SENP2, LELP1, IMPG1, SLC25A29, SHISAL1, DIP2C, MXRA7, SEC31B, CPSF7, CLPP, ZCCHC9, SERINC5, SERPINB5, GRB10, FRYL, RUFY4, TMEM87B, PDGFC, SLC25A26, EPB41L4B, CNR1, CARNMT1, IL4R, CDYL2, LONP2, CLPTM1, BRSK2, CXCL9, INPP4A, POGK, GGA3, KRTAP13-1, RBM38, FSD2, RPUSD1, TMEM201, DGKI, TRERF1, CPNE8, MSANTD3, PPM1L, GPR161, CRISPLD2, XIRP1, CD44, SHANK3, LCMT2, YARS2, TEX35, ZHX3, GNAO1, HECTD4, DENND1A, COL8A2, SHMT2, RAB20, TRIM62, PPP4R2, ST6GALNAC4, VPS41, TCF4, TMEM178B, RFLNB, DYNLT1, CEBPA, MRRF, GPD1L, ACSL3, HNRNPA3, SF3A1, FZD2, TNKS, DDIAS, SAMD12, IL1RAP, EXPH5, FANCB, ATP10B, ZC3H7B, BAG1, PLEKHO1, SH3BP2, UBAP1, HOXD11, PDE7A, NR4A1, MYO9A, ZNF142, DUOXA1, OAZ2, RASA1, EAF1, TTL, LUC7L2, OSBPL3, NHSL3, HSH2D, FGF10, DST, KDM3A, ZNF574, HS1BP3, MYBL1, SETDB1, IFT140, SCRN1, DNAJB12, CCND1, RBM46, IKBKG, DMXL2, SHFL, COL25A1, SLC35E2B, NLRX1, ZNF831, SMAD2, THY1, TTN, ITGA9, WDTC1, TCF3, EFNA2, ABCA9, PGF, TMEM88, DCAF5, BLOC1S1, SUDS3, KCTD18, CAPN11, SOX4, RAVER1, CACNG3, CDK15, SSBP3, CEP350, CPEB3, CDK14, SCN3B, ASB15, NPM3, SLC38A12, MTHFR, EIF2AK1, ACVR2B, GK5, ZC3HAV1L, EMILIN2, ABLIM1, EZH1, FERMT3, RPS3A, COL8A1, VPS33A, KLF13, CNNM2, SMTNL1, RHPN1, CHD3, NFATC4, WFIKKN2, SLC24A3, SZRD1, SHOX2, SRCAP, SPEN, UFC1, ESRP2, TNS1, GRAP, SRD5A3, TAPT1, KARS1, ART4, AZIN1, SFT2D3, PHOSPHO1, ZBTB40, HS3ST1, PDS5A, PAX7, ZYX, TREM2, CXCR5, TRMT9B, RHOF, ZDHHC17, NCAM2, PHKG1, OXNAD1, SPEM2, SH3PXD2B, SPATA2L, FIBIN, SERAC1, OSBPL10, SURF4, UNC5C, MANBAL, FNDC3B, HEPN1, VIPR2, SMAD5, LAMC3, EI24, IL12RB1, ITSN1, ROR2, FBLIM1, NUFIP2, XYLT1, TIMELESS, ZNF319, PIM2, REEP1, MEDAG, SLC31A2, DOK4, COL5A2, SNAI3, SLC35B3, CCDC171, ELOVL3, DNAJC5, ANP32B, AMIGO1, RBM23, TUBB4B, MGME1, MGAT3, ST6GAL1, SPMIP2, NFRKB, NPAT, FAM76A, KCND3, SGIP1, CLTC, NPC2, DCAKD, GATA1, CLIP4, PRKAB2, PRRG4, SEPHS1, PRMT6, ANKIB1, SPOCK3, CCDC82, B3GAT2, DGKH, ERC2, KCNT1, USP49, ZNF134, UBE2V1, FAM234B, DAB1, EEFSEC, MYOC, DCHS1, RHOB, TNRC6B, CDV3, SORL1, CSNK2A2, CLCN2, DRP2, PRKCH, ELAVL3, TAP1, BICC1, TIMM50, CTNND1, UBTF, RAI1, TP53I11, PHLDA3, SCOC, KLHL14, CCDC127, RTKN2, PRR14L, LRRC4, CHD6, GTF2A1, NKTR, ACTMAP, CPSF3, CHRNB2, EVI5L, CHD1, TTC7A, HIP1, DNPH1, IL6R, TRARG1, DACT3, GFRA1, GREM1, RBM22, YBX3, MS4A2, NKD1, CX3CL1, INTS8, RIMKLA, TRDMT1, PTGFRN, C10orf105, NRG1, ZNF710, SLC44A3, TMEM144, CMKLR1, SOAT1, HK2, CLEC14A, ZFP30, EIF2S2, AVL9, RPS6KA5, FSTL3, RFTN2, PRIMA1, PRKAB1, FXR2, SLC25A11, TMEM183A, SCN8A, CEBPG, DNM1L, SLC4A8, ALKBH6, CYLD, KCTD16, CDC37L1, ZSCAN22, TFEC, EIF5B, CREG2, HAPLN4, PRRT2, PCBP2, PCGF6, PANK1, SAMD5, SLCO2A1, UCK1, SSR3, TMEM41B, S100B, C10orf88, CCDC142, EDF1, GABRB2, OR51E2, LMX1B, DBNDD2, ZNF362, NUCB1, MXD4, FAM193A, TRAPPC9, DPY19L3, CD300A, STAG2, ACAN, P2RY2, SETD1B, RPS6KB1, MAPK1, ERI1, MEGF9, SPINT1, SHE, KIFBP, ZNF329, ITGB8, N4BP2L1, NPR3, TICAM2, AFF1, SERP2, CMTM7, NCBP3, ARHGEF33, IL20, GPRC5A, VAMP4, KLF7, ADAMTS4, TSKU, POM121L2, RTRAF, PHF20, HSPB3, EPB41L4A, PRR9, ELAVL1, SIX5, CDCA2, GRK6, RAD1, NEIL3, CACHD1, RESF1, PPP3CB, RASGRF2, LOXL3, ZDHHC14, TUBGCP4, TMEM121B, SORCS1, ADGRF5, KRT5, IGF1R, TMEM200B, KCTD9, RNF128, ELOC, VPS13A, PFKFB3, STK35, PCMTD1, CD302, CNPY3, CDC42BPB, ADAM10, ESRRG, TOX2, VTA1, ZNF597, AMPD2, FAM222A, RCOR1, GAREM1, MS4A6A, NCOA2, C15orf62, CNIH4, TMEM150C, LY75, RIMS1, SORT1, BACE2, PDCD6IP, GNA14, ADO, PEF1, ALOX15, KLF6, KLK13, LINGO4, SEC14L5, TMEM26, KIAA0586, BMP4, COPS5, RANBP10, STON2, UBE2I, COL28A1, KLHL11, CFAP300, PARP14, STRN3, ATP6V0C, GTF2I, ZNF706, PRICKLE2, NSMF, OGFRL1, SHQ1, LRP2BP, RAB11FIP2, BCL7A, USP45, SRA1, DUSP3, VSTM1, FURIN, ELFN2, RBBP6, PANX1, ALKBH5, SMCR8, KIF21B, SCAMP1, NRG2, GPR137, DGCR2, LYRM9, BAK1, DIPK2A, FAM171B, SH2D5, SP1, SV2C, ZBTB21, CTF1, SALL4, LRP3, BICD1, JAM3, GAN, HUNK, NEK9, ST8SIA1, BTG1, LSAMP, CADM3, XKR6, ACTN2, SLC16A10, ITPR2, GDA, RNF180, STEAP4, SLC16A7, ORAI2, FRMPD3, PLEKHA8, ZDHHC12, KATNA1, MFN2, SH3GLB1, ANGPTL3, SHC4, DPP6, PTPMT1, DVL1, MYO6, BLOC1S5, MYO18A, PLXDC2, PLEKHG5, KIF26B, ISCA2, CD164, EYA3, SLC25A42, ONECUT1, ARPP21, TRAF4, TAOK1, SRRM4, PARP11, BMF, CADM1, KLHL23, CLOCK, OGT, PLPP3, SPRTN, TBC1D22A, SIPA1, SV2B, TADA2B, PALLD, TMEM200C, MMP9, RNF217, TRIM66, CMTM4, B4GALT6, TCEA2, TMEM217, ELN, ASAP3, GOLGA3, XKR4, SUSD5, CILK1, NHLRC2, ASB7, TMEM215, PARPBP, ATP1A2, DAGLA, GRIA1, MYO3B, GPR107, NECTIN3, ZNF786, KANSL3, GBP7, NFATC2, FERMT2, PLEKHA6, COL27A1, PLAG1, NGEF, ITGA3, RPH3AL, SLAMF8, SAP30, CCDC186, FAM110B, SF3B3, BMP6, ALS2, DBNDD1, PURB, CTH, SLC44A5, FZD3, PRR5L, ATP6V1D, NIPAL3, MAPRE2, CCDC69, CHSY1, FAM234A, AXIN2, DCAF4, ZNF248, GCK, GYS1, CNPY4, FAR1, FAM174C, HMGA1, UNC119B, SET, CACNA1H, GBA1, RTL6, SLC7A1, FOXP4, SFRP1, BYSL, SMIM12, GOLGA7B, LY75-CD302, NSG1, PRKCB, KIRREL1, CREBBP, TRPC5, MS4A14, SF3B1, NIPAL2, MLST8, SOCS7, FGF12, USP15, DNAJC24, RIMS3, LYZ, SACK1F, MAP2K5, SLC12A3, LIMD1, CDH13, THBS2, ARRB1, ZBTB8A, TP53TG5, CHRNA10, PSTK, PSKH1, ABCA10, KLF4, GATAD2A, PDP1, GPR22, PCDH11X, MT-ND5, SHARPIN, SH2D4A, CCR9, LRRC2, TIMM10B, COX7C, DEPDC5, ACER3, RNF170, NHP2, SPTLC2, MRTFB, STXBP5L, F11R, ANGEL2, UCK2, ACIN1, NKX2-1, CACNA1A, TUBB6, KCNE1, VGLL3, CSRNP3, OLFML2A, STOX2, LIMD2, SLC25A10, IQSEC1, AFG3L2, GLI2, PITPNB, CTIF, GRM4, PTS, APEX2, SEC23IP, CACTIN, PKNOX2, EXTL3, MIOS, CCDC50, RPL28, ATP2B1, GPATCH2, PRRG1, MGRN1, MPP2, ARHGAP31, LACC1, G6PD, TCEA3, UBE2M, CLDN5, SLCO2B1, TWIST1, FICD, TBL3, JADE2, NYAP2, AEBP2, TMEM170A, UBE2L3, KCNK2, HOXA13, MRM3, FOXD3, PLCB1, CLCN5, SIK1, TRAPPC10, TMPRSS15, COPZ2, DNLZ, TSPAN18, MARCHF1, CHML, ST8SIA2, FGD4, CMTM3, CITED2, DCAF15, SSPN, GNAI1, UBA5, WDR70, TTYH2, DLST, DMTN, XPR1, FBXO36, GNA11, HSPA4, SMLR1, REEP3, DNAJC16, PPP6R3, MTDH, LYPD4, TNPO3, PRLR, SNX21, MYRIP, ADAMTS9, CACNA2D3, WDR26, CAPN6, ZNF609, KICS2, DGKD, ATRN, IQSEC2, ATP2B4, LRRTM3, AGAP1, HSPA12A, DYRK2, TBC1D22B, POC1B-GALNT4, TRAM2, OPRL1, G2E3, PSMG4, TP53RK, NXF2B, MAML2, TGFBR2, LRRC18, SGMS2, LRRC8C, CLDN11, ALPK2, SP8, NEDD4, NAGA, ABTB2, DUSP7, NOS2, SEC24A, PDE9A, SFTPB, LRRC14, ALDH2, MARCHF3, PPP2R5D, RASSF6, TGOLN2, COMT, C3orf18, PDHA1, LMF1, GRIK2, CYB5R3, UBL4A, CHST3, WNK2, NDE1, GTPBP2, PDPK1, KCTD5, SLC25A1, PDE10A, UIMC1, NRP1, MAP3K4, TMEM59, SIX2, FAM219B, UQCRC1, CPLX2, TRUB1, NKAIN2, ARMH4, NXF2, CATSPERG, PRXL2B, CAND1, ITGB3, FOS, CDK6, CARF, GFRA3, ADAMTS2, NKX2-3, ADGRG5, SCN2B, CHST1, CLDND1, VSTM4, INPP5F, KIF3C, PADI2, SPRN, METTL24, SHISA7, HSPBAP1, MTCL3, SH3BGRL2, RSPO4, IL6ST, DTX1, TECPR2, TMEM182, SLC23A3, ST8SIA4, TNFRSF8, C20orf144, HNRNPA2B1, PSMC5, PMP2, GOT1, TPPP, KPNA1, SGCD, TRIM5, ATL3, XPNPEP3, EFR3B, PTBP2, YWHAE, TADA2A, SLC5A10, SHROOM1, TSLIG3B, PLEKHA3, RGS12, KATNB1, CPNE5, MCTP2, FLI1, MAN1B1, EVC, ZIC5, PCBD1, PABIR3, MGLL, CD47, SYK, MRAP, PBXIP1, LAMA3, OPRK1, PEDS1-UBE2V1, DAAM2, CPSF4, IKZF3, SLC16A1, TRAPPC14, ZMIZ2, PEX14, CLDN12, IGLON5, RNF185, GJB4, FBXO40, CYP26B1, KCNH1, ZKSCAN1, RCVRN, STX11, DNAJC18, GSG1, DPP3, HEYL, WNT10B, CHRNA1, COL26A1, JMJD1C, TRAM1L1, KIF5C, CNTNAP2, VTI1B, GLRX5, NCAPD3, MYO9B, UBE2D3, KLLN, NUP188, CADM4, PCLO, SEL1L3, FAIM2, CDC73, NPY, MRPS23, TTPAL, IL18R1, H2AX, BRPF3, PTPN14, ZFP36L1, FAM149B1, BSDC1, MKNK1, PALM2AKAP2, RALBP1, TET2, TNFRSF13C, MAOB, DDAH1, ISM2, CDC42SE1, TNFSF13, SSH1, ROM1, GBX2, FAM216B, TTC39C, GAL3ST3, SLC1A1, ROR1, ZNRF3, CACNG4, PCMTD2, ZBTB42, RANBP6, PPARGC1B, LTF, SPAG9, ZBTB20, MBD5, POU2F2, CISD1, ADNP, PIK3R3, FARP1, LYN, TMPRSS6, HIVEP3, MED19, CCNK, SRPX2, SLC36A4, RAB3B, TOMM6, PSD2, CRHR2, UBE2Q1, LIPE, ITIH5, TMEM229B, FAM163A, OTUD5, COL4A5, GRWD1, RAB3IP, BPIFA2, KRTAP4-4, CBFA2T3, PCGF2, DIXDC1, PRDM10, GNS, AP5S1, FKBP5, KSR2, GOT2, RNF145, SRPK2, FAM53C, ZBTB14, SLC30A5, FADS1, ATP8A2, ACKR4, TMED8, PPP1R3A, SLC24A4, SH3GLB2, TENT5D, ZNF667, TOGARAM1, RAP1GDS1, HEMK1, ABCF2, SPTBN2, VEGFA, ZNF282, BMAL2, CDX4, ASF1B, TTF2, MIB1, LMNTD1, RRAS, CAMK2D, GLIPR1L2, CFAP210, SDC3, PTCHD4, SOD3, NAV3, TTBK1, SNX27, TBX19, ZAN, ASB13, ARHGAP22, ARL6IP4, PEDS1, GMEB1, OPHN1, CLVS2, RRH, HOXA1, CD2BP2, CRTAM, ABCC4, ADGRA1, SPECC1, PACSIN1, FOXN3, ABHD5, EIF4EBP3, ZC3H13, GOLT1B, SH3PXD2A, CD4, SEPTIN6, SYNGAP1, GRIN3A, HMX3, UPK1A, ZNF500, LDHC, RRAGD, CKB, GORASP2, RGS19, ATP8A1, VCPIP1, SLC19A2, ATN1, MVB12B, SLC31A1, RPP30, DDI2, ADRA2B, NOL8, ST6GALNAC2, MYO1A, PCP4L1, ASPNAT, SYT2, FSTL1, TMEM95, RASAL2, GPR15, URM1, WNT7B, SLC38A11, POGZ, PPT2, PXMP2, HEATR5A, SURF2, DIPK2B, NETO1, N4BP1, HIPK2, TRANK1, ERO1A, PAX3, SCAI, AP5M1, TKTL1, G6PC1, ALCAM, PAG1, DPYSL5, UNC5B, WARS1, SPOP, KAT6A, NEUROG1, HS3ST5, RNF5, NT5C1A, ADARB2, ADGRL3, PPP1R12B, PRKAG3, ACSBG2, TMEM134, UTP25, ALX3, CPA4, CES4A, MMACHC, TNFSF12-TNFSF13, GIGYF1, UBIAD1, HIC1, ZBTB43, SLC24A2, COA4, MTHFD2, DCUN1D5, MMD2, TOR2A, SYT6, EYA4, OSTN, RNF151, ANKH, VANGL1, CELF2, DNM1, MYLK2, MCIDAS, PDLIM7, HSF2BP, GNG2, SESTD1, KNOP1, AJAP1, LLPH, TBC1D10C, CPLX1, MYO5A, TMEM115, VCL, AEBP1, MRPL3, FOCAD, SYT7, ZFHX2, RAB11FIP4, SRGAP1, CLDN18, MDM4, S1PR1, CARD14, SLC2A10, SUZ12, ZDHHC3, HS2ST1, LAMA4, FLNC, CENPK, STEEP1, ZIC2, FNDC5, GRK5, KCNAB1, ADRB3, KSR1, MCU, SIX3, RAB2B, UBXN10, ING5, PODXL, RBFOX2, NDFIP1, PHKA2, SMURF1, SDK2, PER2, ZNF687, MAP3K3, TGFA, GAB1, NUAK2, HES2, HDAC2, BDH1, ATP2A2, ALX4, PAX5, TMEM185B, NFYC, NME4, DNAL1, NFATC1, CCDC91, DSE, NUP98, SLA2, CADPS, KRIT1, RERG, KIF18B, DCTN6, THRAP3, CTPS2, RWDD2A, LYRM4, HEXA, NOL4L, ZC2HC1B, FNDC9, RRBP1, MTARC1, DUSP6, ROS1, NABP1, CYP27B1, CRACDL, PITPNC1, DNAJC9, BCL11B, IGF2BP1, CNNM4, TMEM184B, ELOVL2, ZDHHC19, SNX33, TJAP1, BMPR2, NOTCH2NLA, CXCL10, ARHGEF5, GALNT10, TRPV2, UBE2K, CCDC97, NEK10, STK25, CD8A, MARVELD1, LARP1B, LENG8, GRAMD2B, ZMAT4, AJUBA, RGS5, PCDHB16, PPP1R3E, MIGA2, EMP2, RIOK2, TFDP2, SLC16A13, CD226, UNG, BTBD7, HNMT, MANEAL, VAC14, RTL4, CKAP2L, PHEX, VPS13B, FCRLA, SRM, TRPS1, NKAIN1, NADK2, TRPM1, ARHGEF39, ROBO3, RNF39, TENT4A, QSER1, RAB8A, PTPRD, PGP, CALML4, RBM12B, GPR132, SSBP2, MDGA2, TRAF3, VAPB, DENND6B, CD244, GNPNAT1, G6PC3, ABCB11, SLC2A4RG, ZFP28, TYW5, LRRC40, GTF3C4, HMGXB3, NSD2, SLC39A13, BAG2, SLIT3, ERICH3, TMUB1, C1RL, LTBP2, SNTB1, HIF3A, DYNAP, RLIM, ZBTB35, SYPL2, PARG, MYH10, CTNS, GIPC3, NDC1, SHANK2, SNX22, HPCAL4, IYD, TSPO2, FOXL1, MAPK10, RBM14, RFX5, AKR1D1, RSPO3, VGLL2, CIT, FAM131B, EMILIN1, MRPL42, NR3C1, AKAP7, TSC1, NGFR, FGFR1OP2, SSTR3, ACP6, CERS1, HAUS4, ST13, OAF, FOXK2, S1PR2, HACD2, KRTAP1-5, SYNPO, ICAM1, PIP4K2A, SYNDIG1L, SESN3, PREPL, HOPX, AGO1, GON7, ARFGEF2, RSAD1, CLIP3, SNX13, PRPS2, RNF24, GJD2, FUT9, PSMF1, GCNT4, IL36RN, ELMO1, FXYD1, SPX, AP1B1, KCNAB2, TUT7, MYSM1, GMPPB, PPP1R9A, DRAXIN, GPM6B, KDSR, MBIP, TUBGCP3, COL1A1, TACR1, ATRNL1, CT45A3, CACNA2D1, C9orf152, PLAGL2, NR4A3, GALNT4, SP3, JCAD, AADACL3, AMD1, CCDC180, ACKR2, ATP11B, WDFY4, IP6K1, CNIH3, KPNA6, GABPB2, APLP1, MMP13, KLHL29, SMIM21, CA13, CLEC7A, APLP2, CBLB, SLIT2, RSKR, AKT3, KCNQ4, EFCAB6, NETO2, NTRK3, ETV1, CYP2S1, NIPAL4, CDR2L, ENC1, BBS2, RNF144B, ANKRD29, RBBP4, NTN1, DGKE, CDC7, STX17, FBXL18, TMTC1, ARHGAP32, SIN3A, EXT1, GDPD5, ARFIP1, THSD4, PIMREG, MLLT6, PHF21A, LDLRAD3, NSFL1C, TMEM229A, FMO2, NR6A1, SLC29A2, RMDN3, EPHB4, SLC41A1, NECTIN1, AP3M2, TCP11L2, C2orf72, MED26, FYB1, ZCCHC13, C3orf70, MIPOL1, PRSS33, GRIK3, PPM1E, GRAMD4, CREBL2, ITGB1BP1, LCK, RASSF4, CMTR1, VSIG4, ZNF395, ABCB9, TMEM202, SOBP, MGAT2, DMD, C1QTNF7, RASL12, INKA2, S1PR5, PCSK7, YTHDC2, SPTLC3, XIAP, F2R, SLC29A4, CYFIP2, WDR91, MALSU1, MICAL3, FBXL20, PHETA2, TGIF1, ADAMTS14, PKD2, AAK1, DLX6, ALDH5A1, CPEB4, HPS6, TET3, CC2D2B, RHOT1, TWSG1, SLC16A2, PAPOLG, TENT5C, HMX1, ASB6, MAN2B1, LMTK1, REM2, MGAT5, ENO2, HLTF, CALCOCO1, HDAC9, NCOA3, GC, SND1, KIAA1549L, FANK1, RPS24, TMEM179, PIAS1, EDNRA, WIPF2, KIF24, HSPB8, CD96, TMX1, PARVA, FRK, LDLRAP1, KLHL38, DLK1, GNAZ, KPNA3, DDB1, CRIM1, SACK1G, TOX, ISL2, SLC7A6OS, ZNF469, ANKRD52, H2BC21, VARS2, PGR, KCNG4, VTCN1, TRIOBP, TRAM1, MYO5B, ATXN2, PIK3CD, DNAAF2, RHOBTB2, ZC3H12C, HAGH, KCNK12, DDX28, MKLN1, RUNX2, DCPH1, DAG1, UNKL, DCUN1D4, TPD52L3, CSNK1E, IL17RD, FOSL2, PLCE1, PPP2R2B, STAT3, ADIPOR2, MACF1, CAVIN3, DLGAP2, PHF19, ERCC2, CREB5, HLF, NUP160, ANK1, TSNAX, PTPN4, UTP15, RHPN2, ANAPC15, IRF2BPL, GABBR2, ATXN1, PCDH18, SWAP70, LRRC20, FCMR, SLC22A14, CSN3, TM9SF3, ONECUT2, MPPE1, LMAN2L, RNF2, PHKG2, ZFP82, ANKRD65, ADGRL4, SHISA6, GRIN2B, ANKS1A, CNP, MRPL35, MPP7, CDHR1, CBX4, CSRP3, ARF1, VSIR, CTBP2, USB1, C3orf22, LPCAT2, FRAT1, MTERF2, OXA1L, ILDR2, NSUN7, GET1, DDR1, A1CF, NPHP3, FAM32A, ACACB, HDAC4, POU4F1, TTC28, ODF2L, PKHD1L1, NXF1, RNF115, MYEF2, ASH1L, CEND1, ETNK1, NAGPA, CLTCL1, COX15, RSU1, SHPK, MED13, FMC1-LUC7L2, SLC2A3, SOX2, NOL6, CLDN22, RSPH4A, TMEM184A, DVL2, SAT1, MICU3, F9, GSG1L, C18orf63, GPR63, GPR61, GEMIN7, STX7, SLC38A1, COA5, SHTN1, PHACTR2, ZFHX3, FAABTP, CAMKK2, FBXO10, SMARCAD1, ZNF618, FZD1, EOGT, KCNJ6, SMARCD2, WNT4, NLRP1, STRA6, TIFAB, SREK1, NPTX1, MTA3, PCSK5, MTHFD1, CELF6, HOXD4, COL1A2, FBXO30, DKK3, PHF5A, ABHD2, GNB5, CYP4V2, SELL, BEST2, GREM2, CACNA1E, MBNL2, TMEM25, ELOA, DOCK1, NTNG2, EIF3A, INPP5E, INSR, ARHGAP28, KY, PRRC1, CES3, ADAM15, BDP1, PDE3A, NKX1-2, SNN, PHB2, FCRL1, FNBP1L, ATP5IF1, RNF169, ATF6, RAB11B, SCLY, ERC1, ABCD2, SLC16A6, GNAL, WNT1, FRMPD4, LDLRAD4, NLE1, SERINC4, PTRH2, SLC67A2, TBC1D1, UBASH3B, DYNC1LI2, U2SURP, PRTG, NTPCR, MTCH2, FOXQ1, YAF2, TM9SF4, KIF16B, LONRF3, ACO2, ARNT2, MLH3, SOS1, INO80D, KLHDC3, SLC1A2, HM13, FIGN, SOCS6, SHMT1, NEK8, KLK15, NEURL1B, SLC66A1, CD28, YPEL4, FGF1, PTGR2, AGO3, RASSF8, TIMP4, KPNB1, RNF207

Column: 41598_2026_65222_MOESM6_ESM.xlsx-DianaTools-Human
Genes (332): TOP3B, CABYR, NFAT5, RNF123, VPS13B, RBBP4, EIF4E, VCAN, EEF1A2, RPS19BP1, LRRC14B, CIT, TTC34, GK, PHLDB1, RASA1, ZBTB37, NUP85, STK24, TCEA2, NFASC, LMLN, AKR1B1, ZBTB16, SPINT1, DTWD1, AFF4, ACIN1, SBF2, PTPRE, DLK1, MIER3, CRISPLD1, MRPL21, NIFK, PAQR3, SIRPA, SPOP, FHIP1A, BLTP3A, TRDN, NSUN2, ANAPC4, DCTN4, CAND2, MLANA, CCDC43, SLC34A2, ZYX, RIOK2, RHOBTB1, NIPAL2, AMT, LTBP4, NRG1, MTAP, TRPM4, CDK6, PPP2R3C, ONECUT2, TULP4, SPOUT1, RBMX, MAP2K6, ZBTB20, POP4, KPNB1, SYP, GDPGP1, KLF12, FPGT-TNNI3K, USP45, MYH10, LARP6, ELFN2, WIPF1, WDR62, SLC4A8, SPRYD4, NRL, PKD2, FBXL22, KCNG4, TREML4, NKTR, HIP1, GABARAP, DISP2, ARHGAP10, NKX6-1, CHD5, TLE4, SMO, IKZF4, FLNA, SLC13A3, SLC15A2, CHST6, NFIA, IPO4, SCN3B, MMP16, ARRB1, GPR173, FLG2, COL5A2, TRAM1, EFCAB14, PCBP2, DDAH1, RUNX2, GSPT2, UTRN, CSAG2, UBE2J1, TNFRSF11A, C1QBP, TM9SF3, TMEM192, RNF130, SLC16A5, KCNMA1, PDE6H, MUC5B, TRIM52, MPHOSPH9, FBXO17, SLC25A1, SLC16A14, TGM2, MEIS1, SEZ6, KIFBP, LTBP2, LDOC1, SLC12A5, GPM6B, IL31RA, KDM4B, CLCN5, POGZ, SEC24A, DPM1, PLPPR2, ERCC1, MTUS2, CREB5, RTL4, SENP1, DISP1, NAV3, ARL13A, SEMA4A, SEPTIN3, DIP2C, TTC39C, UBE2K, OR10AG1, TBC1D3K, PEAK1, CCDC85C, BMP1, SRSF5, UBTF, LARS2, NPC2, RNF157, RNMT, PIAS2, RFLNB, MTREX, NSUN5, TMED10, KCNJ14, REL, WSCD1, OR4N2, GLRB, VANGL1, TMEM63C, POLR2I, G0S2, TBXA2R, SACK1F, RNASEH2C, SIPA1L1, ZC3H14, ATXN1, PSD4, MFAP2, MUC16, HEMK1, NNAT, TREML1, SLC25A23, FYB1, NUDT3, ZKSCAN8, PALLD, SSUH2, CLEC1B, PRB1, NMNAT3, BCL2L11, CD300LG, FBXO41, RBFOX2, DOK4, PLBD2, SLC36A2, PYCR1, MCU, GATD3, IGF2R, C1orf21, PABPC1, TFAP2A, SMYD1, NBR1, CTIF, MUC22, FAM81A, TTC7B, NOX5, UQCRC1, KCTD7, ZBTB42, PPIA, PSMF1, UCK2, MTMR2, KLHL36, CDR2L, PSD3, MUC3A, QTMAN, MYO16, BBS1, TPH1, GORASP2, PPT2, FAM221B, CAPN6, CACNG4, RBM28, LRRC7, CCNYL1, ZFP14, RNPC3, IFT22, LCOR, KLHL8, KRT20, CBX5, ASH1L, KMT2A, HOOK3, TESMIN, WDR13, INSYN1, FAM193B, EXD3, KCNS1, ZNF862, CYP2C18, CISD1, STIM1, TBC1D3G, THRB, GNB1L, FMO2, MBIP, TTN, GIMAP4, TRIM26, PRPF19, SMAD2, SYNPO2L, CIITA, SP3, NCR3LG1, ZFP64, RPS6KA3, AGO1, IGLON5, POLG2, MARCHF10, HIRIP3, C3orf49, POU2F2, KLF6, C8orf33, RSKR, COG4, ZNF704, PRPS2, TTYH1, MBD5, ST13, CHD1, PTPN18, EHD1, ABCC9, GRIN2B, ZMIZ1, DDX19A, GLCCI1, SYMPK, ZNF814, GPR61, GNAI3, TBC1D3H, PLIN5, KIF14, DDB1, CCNJL, MYL9, ADAM10, ELSPBP1, TP53I11, TF, CSAG1, MYLK2, CATSPERG, NOVA2, ZNF654, PPP1R12A, NFKB1, LSM3, CLDN3, TFCP2L1, SLC1A7

Column: 41598_2026_65222_MOESM6_ESM.xlsx-Merge-3_search
Genes (13): UBTF, ELFN2, DDB1, RBBP4, NNAT, KPNB1, GORASP2, MYLK2, NFASC, ASH1L, NIPAL2, MCU, PPP1R12A

Column: 41598_2026_65222_MOESM6_ESM.xlsx-Merge-Human_OUD_mRNA_sequencing_data_Seney_at_al_2021
Genes (17): NIPAL2, TLE4, ASH1L, CABYR, KPNB1, PLPPR2, RBBP4, UBTF, MCU, SEMA4A, NNAT, DDB1, NFASC, GORASP2, RPS6KA3, PPP1R12A, ELFN2
